Paper: PMC5138641
Gene lists read by software from the paper's tables and supplementary files (Rummagene). Names were converted to human gene symbols, whatever the organism studied; row order is not kept.

Column: srep38273-s2.xls-Grutzmann_177-Name
Caption: Supplementary Data 1
Genes (173): TYMS, DNAH14, MIMS1, RMI2, CPOX, CD109, TGFB1, NOX4, CDCA3, LMOD1, CDCA5, ZBED2, NQO1, MELK, MRPL44, SLC7A6, CHST11, PCLAF, CDH3, TINAG, TTLL12, PSME2, CKAP2, FBXO5, CYLD, CDCA7, RAB27A, KIF15, C1orf21, MRPL55, GINS2, SLC30A9, CNOT2, E2F8, BMAL2, PGAM1, SLCO1B3, CKS2, NFATC3, CYRIB, SUSD4, PCDH7, BICDL1, MOCOS, PCGF5, WIPI2, PLOD2, FHOD1, NUF2, ARMH1, TMEM33, IRAK3, DIAPH3, C4orf46, DDX39A, CENPH, SLC5A6, P4HA1, WNT2B, GREM1, PIF1, SDR16C5, CFAP68, EMB, CEMIP, DNAAF5, FANCI, TBC1D31, DGAT2, RPRD1B, KIF4A, CCNE1, UGGT1, ADAMTS6, TACC3, TNFRSF25, STRA6, FXYD5, KIF14, NNT, HMGB1, PHLDA3, ADAM8, AHNAK2, PPP3R1, CENPN, NCAPG, MMP11, POLE2, KCNN4, TM7SF2, CLTB, CCNB1, EMC8, STK17B, AK1, P2RX5, KRT6B, E2F7, HOXC6, ATOX1, BUB1, SLC26A9, CST4, TOP2A, SHOX2, COL11A1, SLC35F3, PLAC8, TPX2, SERPINB5, CAPG, HUS1, CSTF2, POLR3E, TPI1, ZIC2, SLC6A14, DLGAP5, SLC25A12, FANCD2OS, CXCL13, WFDC2, IL1R2, CENPF, RDX, RNASEH2A, SRP72, EFNB2, NMU, MYEOV, PBK, CENPL, TRIB2, FOXM1, RNF126, DNPEP, PABIR2, CHRNA10, CENPA, NT5C2, NAGS, LEF1, BCAR3, CAND1, KIF11, NFKBIB, NPHP1, SCO2, TRADD, IDE, CAPN3, FOXL1, HCN2, MYOF, TTK, CENPM, GLA, SPC25, HOXC5, TMEM67, ANAPC15, COL22A1, CNOT8, ECT2, CEP55, GPSM2, FZD2, HDGF, PARP4, STYXL1, TRAPPC11, FZD5

Column: srep38273-s2.xls-Pei_195-Name
Caption: Supplementary Data 1
Genes (193): GJB3, LAMC2, LPCAT4, MYEOV, MST1R, ZG16B, KIF4A, SERPINB5, TRIM29, TRIP13, CXCL5, ACSL3, TMPRSS3, TRIM16, MLPH, KCNN4, NECTIN4, TTLL12, RNF39, LMO7, IL1RN, CAPN8, RMI2, SLPI, TLCD1, S100A6, CLTB, DLGAP5, CFAP300, ECT2, FOXD1, GFUS, GSTP1, PRKCI, SPICE1, ORMDL2, TRNP1, OASL, CLDN4, MUCL3, FGD6, RHBDL2, ADAM8, MUC4, KIF14, HOXA10, BIK, SLC5A3, STYK1, LAMB3, BEAN1, UBE2T, UBE2C, SAMD9, NMU, ZC3HAV1, PCDH1, ARHGAP27, CLIC3, PLEKHA6, CDCP1, AQP5, TPX2, SLC35A2, ERO1A, SUMO1, IFI27, PSCA, ULBP2, TSPO, FAT1, GPRC5A, ALDH3B1, EPHX4, IRAK2, P4HA1, TREM1, ANLN, MBOAT2, FXYD3, TMCC1, TFAP2A, ALDOA, FAM222B, EDAR, MRPS6, DKK1, MUC5AC, ADGRF1, GALNT5, SQLE, IGFL2, TAGLN2, CD55, PYGB, NUF2, SLC6A8, RNF183, PTGES, FOXL1, MET, PI3, AP1S3, TSPAN1, CNNM4, TRIM31, NEK2, MKI67, SLC6A14, CEP55, SLC35E4, BCAS1, CEACAM5, SLC4A11, EGLN3, MREG, SCEL, C4BPB, MPZL2, ALS2CL, YIPF6, LIPH, STIL, PCSK6, CLDN18, COL17A1, WFDC2, B4GALT4, IGF2BP3, BMP4, SDR16C5, TRIM59, VSIG2, CKS1B, ITGA3, ADORA2B, SLC39A11, CCNB1, PTPRR, CDH3, SLC2A1, F11R, EFNA4, KCNK1, FA2H, HSP90AA1, CEACAM1, CACYBP, CDA, RAB5IF, TFCP2L1, BMAL2, SLCO4A1, ASPHD2, DNAJA4, CEMIP, LAD1, S100P, EPS8L1, ITGB4, H2AC18, FUT3, LEMD1, SMAGP, MIA, SFTA2, PLAUR, SFN, INPP4B, FLNB, EFNA5, TMBIM1, MCU, CLDN12, MMP28, MSLN, KRT17, FERMT1, PGK1, CENPK, BUB1, HK2, MROH6, PTK6, BACE2, BICD1, EXPH5, KLK10, MPZL3, TCF7L2, C1GALT1, ANKRD22, KRT16

Column: srep38273-s2.xls-Genes_from_both-Gene_List_Co-upregulated_in_both_Gruntzmann_177_and_Pei_195
Caption: Supplementary Data 1
Genes (31): NMU, TBC1D31, FOXL1, TPX2, ADAM8, UGGT1, BUB1, CLTB, TPI1, CEMIP, TMEM33, P4HA1, TTK, AHNAK2, TOP2A, CCNB1, KIF4A, SDR16C5, TNFRSF25, WFDC2, TINAG, ECT2, SLC6A14, TMEM67, SERPINB5, CDH3, TTLL12, MYEOV, TM7SF2, KIF14, RMI2
